Source: Rummagene, which extracts columns of genes from supplementary tables. Genes are given as human symbols even where the study used another organism, and not in the table's order.

Genes (322): VIM, NDRG3, EEF1A1, CXCR4, POM121, BAG3, BCKDHA, XPO6, EGFR, RBL2, OSBPL11, AAK1, POLA2, CTPS1, MAP1A, ACTG1, PHLDB2, SRSF7, TJP1, PLEC, HMGA1, VAPB, IRF7, NUP153, DMD, PCM1, UBAP2L, LMNB1, SRSF1, KANSL3, MSN, CDC23, INCENP, PRKCI, AHNAK, SRRM1, ATRX, NFE2L2, RDX, LAT, NUMA1, F11R, MYO18A, SQSTM1, SEC61B, MAP1B, JPT1, WEE1, PAK1, PSMD1, WWTR1, GTF2I, ATP2B1, RPL6, H3C1, NUP88, ZYX, CDKN1A, H1-4, RPS6, RANBP2, IRS2, LARP1, TP53, TUBA1B, HSPA5, DNTTIP2, APEX1, TCOF1, MARCKS, ACTA2, MTOR, RPL19, CCKBR, HMGN1, LMNA, ZNRF2, RIF1, IBTK, GOLGA3, ACLY, GYS1, NPM1, RANBP9, TMSB10, H2BC3, EPHA2, NDC1, SLC16A6, ADRM1, EDNRB, PBRM1, SMC1A, TMSB4X, SAFB, CHERP, MARK3, KRT18, SPECC1, SMAP2, SRRM2, NUFIP2, HNRNPA1, KDM3B, SNRNP27, ACTA1, SP1, SUGT1, EDC4, MAP3K2, SLC4A1, EIF4EBP1, MYPN, TP53BP1, BIN2, CFL1, TLE3, DDX3X, CCDC6, EPS8, TARDBP, CBX3, FTSJ3, PALM2AKAP2, LDHB, STIM1, HNRNPC, XRCC6, SCAMP3, RPS13, SF3B1, ZC3HC1, SUN2, SPTBN1, ACTC1, CLINT1, MAP2, FXR1, PKP2, SUB1, EP300, PCF11, CD2AP, NDRG1, NUP214, TSLIG2, CLIP1, MVB12A, SERBP1, NDRG2, NFATC2, EIF3CL, VCPIP1, OCLN, VASP, AKAP12, TJP2, RBMX, RPTOR, SHCBP1, TMPO, CLASP1, RACGAP1, TRA2A, SESTD1, RPA2, CDK13, ABCC1, CHRM2, BAIAP2, WAC, SRSF2, EIF3C, ENO1, SPECC1L, BCLAF1, ANXA1, ITPRID2, DBN1, CUL4B, RAD18, CREBBP, ANXA2, POLR2A, EEF2K, NCOR2, MPHOSPH8, ZDHHC5, ATP5PO, ACTG2, TACC1, LIMK2, EPRS1, ACIN1, HNRNPA3, AHCTF1, FPR1, NFKB1, RICTOR, TOX4, PI4KA, UBE4B, PTMA, MAP4K4, KRT8, MLLT1, LSR, CHAF1A, ZC3H18, SP100, ETV6, CDC40, XRN2, PRKCE, CSNK1D, GBF1, PPHLN1, FCHO2, TOR1AIP1, C2CD5, CAVIN1, CSNK2B, MPZL1, DNMT1, DOCK7, MAVS, LIMCH1, NUCLEOLIN, RPS11, SRP72, SMARCA2, CMTR1, CBX5, PLCB1, DEPTOR, LIMA1, RAB11FIP1, SLC1A5, SLC38A2, MET, SRPK2, RPS2, GAPVD1, CTPS2, NKTR, ABLIM1, SRFBP1, CCR7, TBX3, SRGAP1, CHD4, LMNB2, GAK, LRRFIP2, GIGYF2, YTHDC1, GTF2F1, RAD23A, DCX, DYNC1LI1, ATP2B2, SF3B2, MCM2, CDK14, TRA2B, PIK3R4, GJB2, EIF4EBP2, HAUS8, CHEK2, GAPDH, RPRD2, NUP133, PRKAG2, HSPA8, ARAF, PRPF31, RPLP2, EZR, RAF1, DDX5, ACTB, HSP90AB1, ABRAXAS1, ADAM22, BAP1, EPS15L1, NDUFV3, PCBP2, CDK12, RANBP10, YES1, HSP90AA1, DOCK6, INF2, EIF4B, LRRFIP1, MAPT, PRKAA1, CDC27, EMD, MARCKSL1, RSL1D1, BCL9L, USP10, ZEB1, SEC16A, ADRB2, NME1-NME2, VCP, MAP3K5, ARHGEF2, ULK1, CDK1, DLC1, CFL2, CAPN1, SUPT6H, H2AX, PKP4, DYNC1I2, TBC1D4
Column: pcbi.1002933.s004.xlsx-All_PTMi_spots-Unnamed_0
Caption: Annotated PTMi spots. (XLSX)  Click here for additional data file

Paper: PMC3591266
